Source: Rummagene, which extracts columns of genes from supplementary tables. Genes are given as human symbols even where the study used another organism, and not in the table's order.

Genes (60): EXOC6B, FBXW7, TULP4, PNN, YPEL2, CCDC66, CAMSAP1, ERBIN, FNDC3B, PARD3, ZC3H6, CSNK1G3, HIPK3, SLC8A1, DDX21, B2M, CCDC9, RAPGEF5, AFF1, DNAJC3, ASXL1, CDYL, MITD1, SCMH1, ACTB, GPATCH1, ZRANB1, ARAP2, ZKSCAN1, RBM23, CD44, TRIM35, ASH1L, ERC1, PRKD3, ZMYM4, FAT1, SMARCA5, ALAS1, RHOBTB3, DOCK1, TNFRSF21, RBM33, ZNF609, CUL5, RPLP0, YY1AP1, GUSB, SMAD2, VCAN, VPS16, ZNF91, ANKRD12, GAPDH, RPL19, GDI2, MORC3, PCMTD1, DEK, SDF4
Column: pone.0275219.s008.xlsx-Raw_data-S4_File_Raw_and_normalized_circRNA_data_for_PBMCs_isolated_from_psoriasis_patients_before_and_during_secukinumab_treatment
Caption: ng (Data presented in S3 File) or 100 ng (Data presented in S2 and **S4 Files**)  Raw and normalized circRNA data for PBMCs isolated from psoriasis patients before and during secukinumab treatment.(XLSX)  Click here for additional data file

Genes (66): QKI, SMAD2, GDI2, CUL5, SMARCA5, CCDC9, RPLP0, PCMTD1, RPL19, ASH1L, TRIM35, GAPDH, B2M, HIPK3, ZKSCAN1, TULP4, ZMYM4, SDF4, RHOBTB3, ALAS1, RAPGEF5, DDX21, ZNF609, YY1AP1, VPS16, CAMSAP1, ERBIN, FUS, ZNF91, FNDC3B, ASXL1, GUSB, ZC3H6, CSNK1G3, YPEL2, VCAN, PNN, FBXW7, GPATCH1, AFF1, ARAP2, DOCK1, KRT1, ANKRD12, ACTB, CD44, MORC3, RBM33, TNFRSF21, DNAJC3, SLC8A1, PRKD3, ZRANB1, RBM23, DHX9, SCMH1, PARD3, EXOC6B, ADAR, MITD1, ERC1, DEK, CCDC66, CDYL, HNRNPL, FAT1
Column: pone.0275219.s005.xlsx-Sheet1-Unnamed_1
Caption: 50 most abundant circRNAs in lesional and non-lesional skin biopsies of psoriasis patients [16] (**S1 File**)  List of targets and probes for custom-designed circRNA NanoString panel.(XLSX)  Click here for additional data file

Genes (59): MORC3, HIPK3, ZKSCAN1, GDI2, FBXW7, GAPDH, ALAS1, PCMTD1, CD44, ERC1, DHX9, ZC3H6, B2M, SLC8A1, CCDC9, TRIM35, HNRNPL, EXOC6B, MITD1, FNDC3B, CDYL, ERBIN, YPEL2, AFF1, ACTB, ASH1L, GUSB, SCMH1, GPATCH1, QKI, ANKRD12, CUL5, VPS16, DNAJC3, RBM33, SMARCA5, RBM23, ZNF609, RPLP0, YY1AP1, DEK, KRT1, ZNF91, VCAN, CCDC66, CSNK1G3, RPL19, ADAR, ARAP2, SMAD2, FUS, ZMYM4, DDX21, PNN, TULP4, CAMSAP1, SDF4, PRKD3, PARD3
Column: pone.0275219.s006.xlsx-Raw_data-S2_File_Raw_and_normalized_circRNA_data_for_non-lesional_and_lesional_skin_of_psoriasis_patients_before_and_during_secukinumab_treatment
Caption: of 70 ng (Data presented in S3 File) or 100 ng (Data presented in **S2**)  Raw and normalized circRNA data for non-lesional and lesional skin of psoriasis patients before and during secukinumab treatment.(XLSX)  Click here for additional data file

Paper: PMC9522259
